Gene lists read by software from the paper's tables and supplementary files (Rummagene). Names were converted to human gene symbols, whatever the organism studied; row order is not kept.

Genes (25): CKM KRTAP15-1 TCHHL1 PLCB4 GREM1 RBM41 CCL11 TCF7L2 CIBAR1 CILP PLN PGM5 MYH11 OTOP2 UBE2L3 DES PRUNE2 ALOX15B SLC45A2 FOXI2 CELF2 IGFBP5 TMEM150C CCL21 SCN7A
Column: 12864_2021_7398_MOESM4_ESM.xlsx-Table_S4-Unnamed_2
Caption: lncRNAs and genes, respectively, were screened in the LWP and HWP groups (Additional file **4**)  Additional file 4: Table S3, Table S4. Differentially expressed lncRNAs and genes between the LWP and HWP groups, respectively. HWP, High wool production; LWP, Low wool production

Paper: PMC7845105
